Paper: PMC2582398
Gene lists read by software from the paper's tables and supplementary files (Rummagene). Names were converted to human gene symbols, whatever the organism studied; row order is not kept.

Column: add0103-1544.nxml--Unnamed_3
Caption: **Table 2**  Associations between current smoking and replication set single nucleotide polymorphisms (SNPs)GeneFM01FM04NRXN1CHRNDCHRNGGRM2GABRA4TRPC7OPRM1HTR5ACHRNA6VPS13APIP5K2ACTNNA3DRD2AVPR1ADAOCHRNA5CHRNB4CYP2D6GRIN2DPDYNKCNJ6CLTCL1
Genes (22): AVPR1A, CHRNA5, CHRNA6, CHRNB4, CHRND, CHRNG, CLTCL1, CTNNA3, CYP2D6, DAO, DRD2, GABRA4, GRIN2D, GRM2, HTR5A, KCNJ6, NRXN1, OPRM1, PDYN, PIP4K2A, TRPC7, VPS13A
